Paper: PMC10943070
Source: Rummagene, which extracts columns of genes from supplementary tables. Genes are given as human symbols even where the study used another organism, and not in the table's order.

Column: mmc2.xlsx-Table_S1-Unnamed_1
Genes (163): PDIA4, PES1, P4HB, PCCA, RPL19, TXNL1, VCF1, NAP1L4, ITGB1, EFNB1, SPTAN1, VMA12, NMT1, SPC24, EMD, NCK1, PLEKHA1, CSNK1G1, ERBIN, CLINT1, COX4I1, DDAH1, RSL1D1, SLC3A2, PAK2, PDIA6, NDUFC2, DSC2, EPB41L1, ANXA5, CHMP6, DDX18, ANP32E, KIAA1217, PKP4, ANXA8L1, ABI1, PRKCSH, RRP15, RPL6, LARP7, MTCH2, CRK, SRPK1, NECTIN3, EML4, RRP1, DDX24, NIFK, APEX1, RRS1, PPM1G, RRAS, MACROH2A1, PALM, TFPT, CTNND1, SEC61B, ARHGAP32, UGDH, BSG, CYP1B1, BAG2, HMGB1, TPD52L2, GNL3, VAMP5, PKP2, RPL13, PSAT1, PNP, SERPINH1, RPL7A, HSD17B12, DLG1, EPCAM, FAM131B, PC, MYO1B, SACK1B, PRKG2, VAMP3, RPL15, BCL2L13, CLTC, CNPY2, HMGB3, AGR2, ACTR3, RPS17, NSFL1C, MYO1E, PGRMC2, IPO5, CHCHD3, CNOT12, GORASP2, PGRMC1, NUDCD2, IQGAP1, RPS5, RPL13A, RPS8, FTSJ3, CLDN1, HSPA5, DSG2, EPB41, CDC37, SEC22B, STX7, FBL, FAU, RPL8, PLIN3, NOP16, MYBBP1A, SNRPD2, NAA15, MCCC1, TAX1BP3, STAM2, SRPX2, CRKL, AFDN, CXADR, COMT, PSMC2, RPS26, ANP32A, SNAP29, RPL35, DKC1, PLEKHA5, CALR, NOP56, NDUFA2, DNAJB1, AKAP12, PACSIN2, CHMP5, NANS, SPART, USP6NL, LRPPRC, PKP3, HMGB2, MSN, RPL24, ABCF1, NOP58, NOP2, STAM, UTRN, CRYAB, DDX56, MTHFD1, CTNNA1, DYRK1B, NHERF1, PDIA3, OAT, NECTIN2

Column: mmc2.xlsx-Table_S1-Unnamed_2
Genes (186): IQGAP1, USP6NL, RPS8, FBL, PLEKHA1, PCCA, GNL3, RPL13, CLTC, SLC25A3, UBE2R2, CDC37, ERBIN, CXADR, PNP, ACTR3, DDX18, OAT, RPL10L, DYRK1B, RPL24, SPC24, SNRPD2, DKC1, CNPY2, TXNL1, MARCKSL1, PKP3, CLNS1A, SETSIP, NOP58, DLG1, BSG, RPL18, PALM, RPL15, MCCC1, STX7, CTNND1, ANP32E, CTNNA1, FAU, GORASP2, ANP32B, VAMP5, EFNB1, MYO1E, NOP2, HLA-DRA, RRAS, RPL8, CRYAB, EEF1G, PRKCSH, NDUFC2, CALR, CHMP5, PC, RPL36, AGR2, NUDCD2, HMGB2, ARHGAP32, PDIA4, MACROH2A1, PES1, MYO1B, NOP56, SET, CNOT12, CHMP6, PDIA3, PACSIN2, CSNK1G1, RPS5, PAK2, FAM131B, MTCH2, RPL3, HMGB1, TFPT, SRPK1, AFDN, PSAT1, CLINT1, ANXA8L1, PDIA6, HSPA8, SLC25A5, CRK, DDAH1, NAA15, SEC61B, HLA-DMA, ITGB1, STAM, ABCF1, CHCHD3, RPS6, MTHFD1, SPART, SERPINH1, RPL4, RPS17, DSC2, NMT1, RPL27, HSPA5, SPTAN1, TAX1BP3, ABI1, NECTIN3, SACK1B, PLEKHA5, DDX24, RPS24, SNAP23, NIFK, EMD, VAMP3, CLDN1, UTRN, EPB41L1, RPL13A, RRP15, LRPPRC, RPL29, KIAA1217, RPL7, CYB5A, EML4, NAP1L4, SNAP29, AKAP12, MSN, NHERF1, PKP2, NCK1, PKP4, PGRMC2, BAG2, IPO5, COMT, PLIN3, NECTIN2, LARP7, RSL1D1, DDX56, ANXA5, UGDH, COX4I1, RRS1, EPCAM, SRPX2, CDC42EP4, FTSJ3, PSMC2, JUP, DSG2, PDLIM7, SEC22B, NDUFA2, EPB41, RPS13, SLC3A2, NOP16, CYP1B1, STAM2, TPD52L2, HARS1, PPM1G, PGRMC1, BET1, DNAJB1, RPL19, PSMC1, RRP1, CRKL, HSD17B12, HMGB3, MYBBP1A, BCL2L13, P4HB, NSFL1C, VMA12, APEX1

Column: mmc2.xlsx-Table_S1-Unnamed_3
Genes (182): HSD17B12, MYO1E, BCL2L13, NMT1, CRKL, VAMP5, CRYAB, DSC2, ACTR3, MYO1B, PKP2, VAMP3, NAP1L4, RPS8, HLA-DRA, PAK2, ITGB1, IQGAP1, USP6NL, DDX56, PC, DLG1, CLDN1, SEC22B, RRP1, HSPA8, NIFK, ANXA8L1, MYBBP1A, PALM, PNP, ABCF1, EML4, CYP1B1, EPB41L1, PGRMC1, MARCKSL1, PRKCSH, SNAP29, RPL13, P4HB, SRPK1, RPL27, CALR, FAU, NOP58, FBL, CLNS1A, NECTIN3, FTSJ3, GNL3, AGR2, ABI1, DNAJB1, BAG2, CNPY2, CHCHD3, UTRN, TFPT, PKP3, FAM131B, NECTIN2, NCK1, SEC61B, PSMC2, JUP, RSL1D1, SLC25A5, NOP56, SERPINH1, EFNB1, CDC42EP4, TAX1BP3, BET1, CRK, TPD52L2, EPB41, NOP2, MCCC1, PACSIN2, RPS5, DYRK1B, COX4I1, AFDN, DDAH1, KIAA1217, CDC37, RPL36, ANXA5, RPL19, RPS13, CLINT1, COMT, MSN, MTCH2, RPL10L, NHERF1, MACROH2A1, ARHGAP32, SLC3A2, SET, RPL3, HMGB3, SPTAN1, SLC25A3, NDUFA2, MTHFD1, ANP32E, DDX24, IPO5, CHMP6, DSG3, NUDCD2, HSPA5, ANP32B, RPS6, HARS1, HMGB2, PSAT1, CHMP5, DKC1, CNOT12, PDIA3, TXNL1, CTNNA1, STX7, RPL4, BSG, SRPX2, CXADR, PDIA6, SPC24, PLEKHA1, PPM1G, SNRPD2, PLIN3, RPL7, SACK1B, VMA12, EMD, GORASP2, LARP7, RPL29, PDLIM7, RPS24, CYB5A, RPL15, AKAP12, PLEKHA5, RPS17, RRAS, CTNND1, APEX1, PKP4, PDIA4, NDUFC2, PCCA, PGRMC2, DDX18, HLA-DMA, RPL8, PES1, SNAP23, RRS1, STAM2, STAM, NAA15, CSNK1G1, RPL13A, UBE2R2, RPL18, RRP15, ERBIN, NSFL1C, LRPPRC, OAT, EPCAM, CLTC, UGDH, PSMC1, RPL24, SPART

Column: mmc3.xlsx-Table_S2-Unnamed_1
Genes (127): KIAA1217, AFDN, TFPT, SLC3A2, PLEKHA6, PITHD1, CRYAB, BCAS1, HMGB2, PKP2, GOLGA5, EPB41, SRP72, TNS3, NOP58, SNAP29, NECTIN3, RSL1D1, NECTIN2, CRK, DKC1, SH3GL1, DLG1, CAVIN1, MYBBP1A, CSNK2B, RPL13A, ANP32E, CNOT12, PALM, SCRIB, RPL24, CTNND1, SEC16A, CRKL, APC, NOP16, BAG2, NUDCD2, RPS17, HK2, ERBIN, RPL13, NCK1, MACROH2A1, HSD17B12, CHMP2B, RPS26, EPB41L2, LAMC2, ANP32A, EMD, MLF2, SEC61G, NIFK, LAMC1, FTSJ3, STX6, ANK3, SACK1B, ZDHHC5, LARP7, PCCA, ENTR1, VWA1, VMA12, PKP4, PGRMC2, STAM, FAU, UGDH, EBNA1BP2, ABI1, CXADR, STAM2, NAA15, HGD, ARFIP1, RPL28, RPL35, DSG2, HSPB1, DDX24, STUB1, DDX18, RPL8, GORASP2, PKP3, RPL7A, VCF1, AP1S1, NOP2, PLEKHA5, VAMP3, LAS1L, PES1, PC, NANS, ARHGAP32, CHMP6, EPS15L1, HMGB1, GNL3, EFNB1, RPS5, COPA, DNAJB1, TXNL1, UTRN, DDX54, SPC24, DSC2, CAVIN3, RPL19, PACSIN2, CLSTN1, PEX3, EPB41L1, VCPIP1, PRKG2, VAMP5, RPS8, CTNNA1, MCCC1, HMGB3, ARMC10, TAX1BP3

Column: mmc3.xlsx-Table_S2-Unnamed_2
Genes (141): CRK, VMA12, NOP58, ANP32E, RPL8, GORASP2, AFDN, BCAS1, EFNB1, RSL1D1, PLEKHA6, UGDH, CNOT12, NCK1, ENTR1, SEC61G, PLEKHA5, HSPB1, KIAA1217, SCRIB, EPB41L2, TFPT, DSG2, SPC24, FTSJ3, CTNNA1, COPA, RPL7, STAM2, APC, EBNA1BP2, SACK1B, SNAP29, LARP7, NOP2, CYB5A, NUDCD2, RPL13A, MCCC1, GOLGA5, MARCKSL1, CRYAB, ARMC10, MACROH2A1, RPS6, ANP32B, PKP4, RPL36, SET, ARHGAP32, PC, AP1S1, DLG1, DSC2, HK2, DDX18, PKP2, BAG2, RPL18, NIFK, PGRMC2, ANK3, NAA15, SRP72, LAS1L, MYBBP1A, STX6, SLC25A3, ERBIN, NECTIN2, UTRN, CAVIN3, HMGB1, CLSTN1, CAVIN1, EPB41, RPS8, STUB1, NECTIN3, VAMP5, CHMP2B, DDX24, RPL24, PACSIN2, GNL3, PES1, JUP, RPL29, LAMC2, EPB41L1, HSD17B12, SETSIP, DDX54, HMGB2, RPS17, SNAP23, PCCA, PKP3, LYPLA2, DNAJB1, EPS15L1, ARFIP1, CTNND1, CXADR, SEC16A, RPS5, MLF2, HLA-DMA, RPL28, PDLIM7, FAU, STAM, ABI1, PALM, SH3GL1, TNS3, DKC1, LAMC1, RPL19, RPL4, CRKL, RPL10L, PEX3, CDC42EP4, VWA1, VAMP3, RPL27, EMD, VCPIP1, CLNS1A, TXNL1, HMGB3, SLC3A2, CHMP6, ZDHHC5, HGD, TAX1BP3, RPL13, NOP16, UBE2R2, CSNK2B

Column: mmc3.xlsx-Table_S2-Unnamed_3
Genes (139): CHMP6, BAG2, SPC24, CAVIN3, TFPT, CDC42EP4, PKP4, RPS5, ARHGAP32, VCPIP1, VWA1, RPS8, RPL36, UGDH, ZDHHC5, BCAS1, RSL1D1, PC, SEC61G, AFDN, PLEKHA5, DDX54, UBE2R2, EFNB1, RPL13, JUP, ARMC10, EPB41L1, HMGB3, DKC1, UTRN, CSNK2B, HSD17B12, SNAP23, PDLIM7, SEC16A, CYB5A, RPL4, MACROH2A1, NOP2, COPA, PEX3, CLNS1A, RPL18, RPL13A, EPS15L1, NUDCD2, LYPLA2, EPB41L2, LAMC1, STX6, HK2, ABI1, EPB41, KIAA1217, HMGB2, PACSIN2, STAM2, VMA12, GOLGA5, ANK3, HSPB1, EMD, PKP3, PFDN6, NCK1, CRK, FAU, GNL3, VAMP5, SET, CTNND1, HGD, TNS3, PLEKHA6, VAMP3, GORASP2, CRKL, TXNL1, RPL24, RPL7, CTNNA1, RPS17, SACK1B, RPL28, HLA-DMA, STAM, ERBIN, ARFIP1, ENTR1, ANP32E, FTSJ3, PGRMC2, ANP32B, MLF2, NOP58, RPS6, PKP2, CNOT12, SRP72, CHMP2B, SCRIB, PCCA, APC, PALM, DLG1, NAA15, EBNA1BP2, SH3GL1, LAMC2, CLSTN1, LAS1L, DNAJB1, LARP7, RPL27, CRYAB, MYBBP1A, MCCC1, RPL8, NIFK, RPL19, PES1, SLC25A3, STUB1, DDX24, DSC2, NECTIN2, SNAP29, CXADR, RPL29, DSG3, DDX18, SLC3A2, CAVIN1, TAX1BP3, AP1S1, NECTIN3, MARCKSL1, RPL10L

Column: mmc4.xlsx-Table_S3-Unnamed_11
Genes (180): NMT1, PKP3, ACTR3, BCAS1, HMGB3, SPART, NHERF1, SCRIB, APEX1, VAMP3, COMT, SRPX2, PFDN6, HK2, CHCHD3, DDAH1, SLC25A3, CRK, ANXA8L1, DNAJB1, HLA-DMA, CRYAB, PSAT1, LARP7, BET1, HSD17B12, NDUFC2, NUDCD2, P4HB, KIAA1217, SEC61B, STAM, CTNNA1, SERPINH1, LYPLA2, PACSIN2, SETSIP, ZDHHC5, CNOT12, IPO5, UBE2R2, AKAP12, VMA12, MYBBP1A, CYP1B1, PLIN3, SPTAN1, CRKL, MYO1E, LRPPRC, BAG2, TNS3, PLEKHA5, CSNK2B, PDIA3, ARFIP1, SET, CDC42EP4, EPB41, TXNL1, SNRPD2, ANXA5, DYNLRB2, EPS15L1, EPB41L2, ABI1, PSMC1, ARMC10, AGR2, PEX3, PDLIM7, HSPA5, MACROH2A1, ARHGAP32, SLC25A5, CHMP5, STX7, PLEKHA6, SPC24, MSN, MARCKSL1, ABCF1, ERBIN, GNL3, STUB1, CAVIN1, PDIA4, DSG2, CLDN1, AFDN, GOLGA5, UGDH, CLSTN1, CHMP2B, PAK2, HMGB2, CNPY2, USP6NL, PRKCSH, STX6, JUP, ANK3, FAM131B, NDUFA2, DSC2, SACK1B, APC, COPA, VAMP5, EML4, SNAP23, PNP, MTCH2, ITGB1, CTNND1, RRAS, HARS1, EMD, TAX1BP3, SNAP29, GORASP2, NCK1, BSG, PGRMC2, BCL2L13, SEC61G, COX4I1, CLNS1A, SRPK1, MLF2, VCPIP1, EPCAM, TPD52L2, HLA-DRA, CYB5A, SEC16A, PALM, ANP32E, PKP2, NAA15, EEF1G, HSPA8, ANP32B, UTRN, CLINT1, HGD, LAMC2, SH3GL1, AP1S1, SEC22B, CHMP6, HSPB1, IQGAP1, ENTR1, OAT, PLEKHA1, CXADR, NECTIN3, PKP4, STAM2, CALR, NOP16, PDIA6, NSFL1C, PSMC2, EPB41L1, NECTIN2, PPM1G, EFNB1, SLC3A2, CLTC, VWA1, SRP72, PGRMC1, MTHFD1, LAMC1, MYO1B, CSNK1G1, CDC37, CAVIN3
